Paper: PMC11253010 (part 3 of 3)
Source: Rummagene, which extracts columns of genes from supplementary tables. Genes are given as human symbols even where the study used another organism, and not in the table's order.

Column: pnas.2403581121.sd02.xlsx-4_miRNA_Targets-Unnamed_78
Genes (1263): A1CF AAGAB AAK1 AAR2 AASDHPPT AASS ABCA2 ABCD1 ABHD12 ABHD13 ABHD17B ABTB3 ACAP2 ACER2 ACER3 ACTR2 ACVR1 ADAM10 ADAM18 ADAM22 ADAM9 ADAMTS18 ADAMTS4 ADCY2 ADCY6 ADD3 ADGRA2 ADGRB3 ADGRF5 ADGRL2 ADK ADRA1A ADRA2C AEBP2 AGO1 AGO4 AGPAT4 AHCYL1 AHR AJUBA AK3 AKAP11 ALDH6A1 ALDOA ALG11 ALG13 ALG9 AMN1 AMOTL2 ANGPTL1 ANK3 ANKIB1 ANKRD27 ANKRD44 ANKRD52 ANLN ANXA11 AP3M1 AP3S1 APBA2 APC APOL6 APPL1 AQP2 AQP9 ARCN1 AREL1 ARF4 ARFGEF3 ARHGAP29 ARHGAP6 ARHGDIA ARHGEF2 ARHGEF3 ARHGEF7 ARID4A ARL4C ARMC1 ARPIN ARRDC3 ASAP1 ASPN ASTN1 ASXL3 ASZ1 ATAD2B ATAT1 ATF6 ATF7 ATF7IP ATOH8 ATP10D ATP11C ATP1B3 ATP5MG ATP8A1 ATP8A2 ATP9A ATXN1 ATXN7 AVPI1 AWAT1 B3GALT1 B3GALT2 B3GNT2 BACH2 BAG4 BCAT2 BCL10 BCL11A BCL2 BCL2L12 BCL2L13 BET1 BHLHE22 BICD2 BMP3 BMPER BMPR1B BNC2 BNIP3 BOD1L1 BOD1L2 BORCS8 BPNT2 BRD4 BRMS1L BRPF3 BRWD3 BTLA C10orf105 C21orf91 C2CD2 C2orf72 C5orf22 CACNA1B CACNA1C CACNA2D1 CACNA2D2 CACNB4 CADM1 CADM2 CALB1 CALD1 CALHM4 CALHM5 CAMK2N1 CAMKK2 CAMSAP2 CAMTA1 CASP2 CASTOR2 CBFA2T3 CBLN4 CBX2 CCDC117 CCDC125 CCDC141 CCDC59 CCDC88A CCDC92 CCL3L3 CCN4 CCND2 CCND3 CCNJ CCNT1 CCNY CCR9 CCSER1 CD164 CD226 CD2AP CD47 CD59 CD96 CDC42BPA CDC50B CDC73 CDH20 CDK1 CDK6 CDKN2C CDV3 CEACAM1 CEBPA CELF1 CELF2 CELF6 CELSR1 CENPU CEP128 CEP135 CEP170B CEP250 CEP83 CERS2 CERS6 CFL1 CGGBP1 CHAMP1 CHIC1 CHL1 CHMP1A CHMP1B CHMP2B CHRM5 CHRNA4 CHST1 CHST10 CHST11 CHST14 CIAPIN1 CITED2 CLCN5 CLDN16 CLOCK CLPTM1L CMTR1 CNGA3 CNMD CNN3 CNNM2 CNNM3 CNOT6 CNOT6L CNPY3 CNST CNTLN CNTN1 COBL COG3 COL25A1 COL4A1 COL4A4 COL5A1 CORO1C CRACD CRAMP1 CREB1 CREB3L1 CREB3L2 CRISP3 CRKL CRTC1 CRYGS CSNK1E CSRNP3 CTBP2 CTDSP2 CTDSPL CTNNA3 CTTN CUL5 CYB561 CYB5B CYLD CYP1B1 CYP51A1 CYP8B1 CYRIB DAAM1 DAB2IP DACT1 DAP DAZAP2 DCC DCP2 DCUN1D1 DCUN1D3 DCUN1D4 DCX DDAH1 DDHD1 DDX60L DELE1 DENND1B DENND5B DENND6A DENR DEPDC4 DEPTOR DGCR2 DGKH DHX33 DHX8 DIAPH3 DIPK1B DIPK2A DIXDC1 DKK2 DLEU7 DMRT3 DMXL1 DNAAF9 DNAJB6 DNAJB9 DNAJC27 DNMT3A DOCK1 DOCK4 DOCK9 DOK4 DPY19L3 DQX1 DSCAM DSG2 DTNBP1 DUSP16 DUSP22 DYNC1LI2 DYNLT3 DYRK1A DYRK2 EAPP EBF1 EBF3 ECHDC1 EDEM3 EDNRB EEA1 EFHC1 EFNA5 EGLN1 EGR3 EIF2S1 EIF3A EIF3J EIF4EBP2 EIF5 EIF5A2 ELAPOR2 ELAVL2 ELAVL4 ELL ELL2 ELMO1 EMB EOMES EPAS1 EPHA3 EPHA7 EPHB1 ERG ERI2 ERICH1 ERLIN1 ETS2 EVI5 EXOC4 EXOC5 F13A1 FAM107A FAM110B FAM111A FAM120C FAM124A FAM133A FAM167A FAM168A FAM171A1 FAM20B FAM216A FAM43A FAM53C FAM78A FAM8A1 FAM91A1 FAR2 FARP1 FAT3 FBN1 FBXO27 FBXO41 FBXO42 FBXW11 FBXW7 FEM1B FEM1C FERRY3 FGD4 FGF9 FIGN FLNB FLOT1 FLRT2 FMO2 FMR1 FNBP1L FNDC3B FNTA FOSL2 FOXF2 FOXN2 FOXN3 FOXO1 FOXO3 FOXP2 FOXQ1 FOXRED2 FRMD4A FRMD5 FRS2 FUT9 FXR1 FYCO1 FZD3 GABPB1 GABRA1 GABRB1 GALNT2 GAN GCNT1 GCNT4 GDAP1L1 GDF6 GDNF GIMAP1 GIT2 GJA3 GJB2 GJB6 GJC1 GK GLB1L GLE1 GLI2 GLRA3 GMFB GNA13 GNAO1 GNAQ GNGT1 GNPNAT1 GOLGA8A GOLGA8B GPATCH2 GPC1 GPHN GPR158 GPR22 GPR55 GPR85 GPRASP2 GRAMD1B GRB2 GREM1 GRID2 GRM5 GSPT1 GTF3C4 GXYLT1 GXYLT2 H6PD HARS1 HAS2 HBEGF HBS1L HDAC9 HECTD2 HECW2 HES1 HEXIM1 HIF1AN HMGCLL1 HNF4A HOOK3 HOXA9 HSPE1-MOB4 HYCC2 HYDIN IER5L IGDCC3 IGF1R IGF2BP1 IGSF10 IGSF3 IGSF6 IKZF1 IKZF3 IL31RA IL36B IL6ST IMPG2 INO80D INSIG1 INSR INTS5 INTS6 IRF2BPL ISL1 ISY1-RAB43 ITGB8 ITPR1 IVNS1ABP JAKMIP2 JAZF1 JKAMP JMJD1C JRKL KCMF1 KCNC2 KCNJ14 KCNJ2 KCNK2 KCNK9 KCNMB2 KCNN3 KCTD2 KDELR1 KDM2B KDM5A KHDC4 KHDRBS3 KHSRP KIAA0513 KIAA1217 KIAA1549 KIF19 KLF11 KLF13 KLF15 KLF7 KLHDC10 KLHL34 KLHL4 KLHL7 KLRF1 KMT2A KPNA1 KPNA3 KPNB1 KSR2 KTN1 L1CAM L3MBTL3 LAMC1 LARP1 LARP4 LCA5 LDB3 LGI1 LGSN LHX1 LHX3 LHX8 LIMS1 LIN28A LITAF LMTK1 LMTK2 LONRF2 LPIN1 LPP LRCH1 LRCH2 LRIG1 LRP10 LRP12 LRP3 LRRC28 LRRC31 LRRC4 LRRC55 LRRC7 LRRC8C LRTM1 LSM14A LTB4R2 LUZP1 LVRN MACIR MAGEL2 MAGI1 MAK MAN1A1 MAP1B MAP1LC3B MAP3K2 MAP3K20 MAP4K4 MAP9 MAPK8 MAPK9 MAPRE1 MAPRE2 MARCHF3 MARCKS MARK3 MARVELD3 MAST4 MBLAC2 MBNL2 MCFD2 MCM9 MCPH1 MECOM MED1 MED12L MED14 MED21 MED28 MEF2C MEGF11 MEOX1 MET MFAP3 MFAP3L MFSD6L MGMT MGST2 MICU3 MIGA1 MIMS2 MINDY3 MISO1 MISP MITF MKX MLLT1 MLX MMD MMP16 MOB1B MOB4 MORF4L2 MORN2 MOSPD1 MOSPD2 MRAS MRM2 MROH2A MRTFB MSH4 MSN MTA3 MTCH2 MTCL2 MTERF3 MTREX MTSS1 MVB12B MXD3 MYADM MYB MYH9 MYO18B MYO19 MYO1C MYO1D MYRIP N4BP1 NAA30 NADK2 NAGPA NAMPT NAP1L1 NAPEPLD NCALD NCAM1 NCAPD2 NCBP3 NCKAP1 NCOA1 NCOA4 NDP NDRG1 NDST3 NEK7 NELL1 NEXMIF NF1 NFIC NFX1 NHEJ1 NHS NID1 NKX2-2 NLGN2 NMD3 NME1-NME2 NME2 NOTCH2 NOVA2 NOX4 NPM1 NPTX1 NPTX2 NR1D2 NR3C1 NR4A3 NR5A2 NRCAM NRN1 NSD3 NSG2 NT5DC3 NTN4 NTNG1 NUAK1 NUDT13 NUDT15 NUDT3 NUFIP2 NUMB NUP43 NUP50 NUS1 NYAP2 NYNRIN OAS1 OAS2 OAS3 OCRL OGFRL1 OGT OLFM1 ONECUT2 OOEP OPN1LW OPN1MW OPN1MW2 OPTN OR10W1 OR51E1 ORC5 OSBPL10 OSBPL2 OSBPL8 OTUB2 OTUD6B OXR1 OXSR1 PABIR1 PAFAH1B1 PAIP1 PAIP2 PALLD PALS1 PAN2 PAPPA PARM1 PARPBP PASK PAX5 PBX2 PC PCCA PCDH18 PCDH8 PCGF5 PCMT1 PCMTD1 PCNX1 PDCD7 PDGFD PDGFRA PDHX PDK4 PDPN PDS5B PDSS2 PDXDC1 PDZD2 PDZD8 PDZRN4 PEDS1 PEG10 PF4 PFN1 PGAP1 PGR PHAF1 PHB1 PHF13 PHF20 PHF20L1 PHF21A PHF21B PHF8 PHIP PHKA2 PHYHIPL PIK3AP1 PIK3CA PIK3R1 PIK3R5 PJA2 PKD1L2 PKIB PKN2 PKP1 PLCB4 PLD1 PLD6 PLEKHG3 PLEKHH2 PLOD2 PLOD3 PLPPR4 PMP2 PNKD POGLUT3 POLR1F POLR3E POT1 POU2F1 PPIL1 PPIL4 PPM1A PPM1E PPM1F PPM1L PPP1R11 PPP1R12A PPP1R13B PPP1R13L PPP1R1C PPP1R2 PPP1R9B PPP3CA PPP3R1 PPP4R2 PRDM1 PRDM16 PREPL PRICKLE2 PRIMA1 PRKAA1 PRKAA2 PRKACB PRKAR1A PRKAR2A PRKCE PRLR PRRG3 PRRT3 PRTG PRUNE2 PSME4 PTAR1 PTGDR PTGER3 PTGFR PTGR2 PTHLH PTPDC1 PTPN21 PTPN4 PTPRE PTPRG PURA PYGO2 QKI QSER1 RAB10 RAB21 RAB23 RAB27B RAB2A RAB3B RAB3C RAB3GAP2 RAB3IP RAB40B RAB43 RAB6B RAB7A RAB8B RAB9B RABGAP1 RABIF RAC1 RAD23B RALB RALGAPB RALGPS1 RALGPS2 RANBP6 RAPGEF4 RAPGEF5 RAPGEF6 RARG RASA1 RASA2 RASSF6 RAVER2 RBM5 RCC2 RDX RECK REEP1 RELL1 REPS2 RET RETREG1 REV1 RFTN1 RGL1 RGPD1 RGPD2 RGS17 RGS2 RGS5 RHD RHOBTB1 RHOJ RHPN2 RICTOR RIGI RIMBP2 RIMS3 RIOK2 RIOK3 RMND5A RND3 RNF139 RNF183 RNF208 RNF212 RNF222 RNF43 RNF44 RNLS ROCK1 RPAP2 RPL10 RPL15 RPRD1B RPS10-NUDT3 RPS6KA6 RSAD2 RTKN2 RTN4 RUNDC3B RWDD4 RYR3 S100PBP SACS SAMD13 SAMD5 SAMTOR SAP30L SAR1B SATB2 SBDS SC5D SCLT1 SCML4 SCN1A SCN1B SCN2A SCN8A SCN9A SCRT1 SDC1 SDC2 SEC24A SELENOI SEPHS1 SEPHS2 SEPTIN10 SEPTIN14 SEPTIN7 SEPTIN9 SERINC5 SERPINB2 SERTAD4 SESN2 SESN3 SESTD1 SETD7 SETD9 SETX SEZ6L SEZ6L2 SGMS1 SGMS2 SH2D1A SH3BGRL SH3BGRL2 SH3BGRL3 SH3BP4 SH3BP5 SH3KBP1 SH3PXD2B SH3RF3 SH3TC2 SHANK2 SHC4 SHOC2 SIDT2 SIK3 SIKE1 SIM2 SIN3B SINHCAF SIRT1 SKIL SLAIN2 SLC16A9 SLC1A1 SLC1A2 SLC22A5 SLC23A2 SLC24A2 SLC25A16 SLC25A21 SLC25A46 SLC2A14 SLC2A3 SLC2A8 SLC30A1 SLC30A7 SLC33A1 SLC35A5 SLC35C1 SLC35D1 SLC35E4 SLC35G1 SLC38A4 SLC39A1 SLC39A9 SLC43A2 SLC44A2 SLC44A5 SLC4A1 SLC4A7 SLC4A8 SLC6A11 SLC6A15 SLC6A6 SLC7A14 SLC7A8 SLC9A2 SLCO3A1 SLF2 SLITRK4 SMAD1 SMAD7 SMARCA5 SMIM13 SMIM21 SMKR1 SNAI2 SNAP23 SNX16 SNX17 SNX27 SNX30 SNX4 SOCS6 SORT1 SOS1 SOX6 SP3 SPAG1 SPAG17 SPAG9 SPAST SPATA13 SPATS2L SPEN SPIN1 SPIN3 SPIRE1 SPRY3 SPRY4 SPTSSB SRSF6 SSH1 SSH2 ST6GALNAC3 ST8SIA1 STAG1 STARD13 STEAP2 STK17A STK17B STMND1 STOX2 STUM STX5 STXBP5 SUPT7L SUV39H2 SV2C SYDE1 SYNCRIP SYNDIG1 SYNE2 SYPL1 TAB3 TACC1 TAF12 TAF15 TAF4B TAGAP TAGLN3 TAPT1 TARBP1 TAT TBC1D12 TBC1D22A TBC1D7 TBR1 TBXA2R TCEAL7 TCF7L2 TECTB TENM4 TEX2 THAP6 THBS1 THBS2 TIMM9 TLL1 TM2D3 TMEM115 TMEM140 TMEM145 TMEM150C TMEM164 TMEM169 TMEM170A TMEM170B TMEM198 TMEM229A TMEM245 TMEM260 TMEM42 TMEM47 TMEM50B TMEM52B TMEM64 TMEM74 TMOD1 TMSB10 TNFAIP8 TNFRSF9 TNFSF11 TNS1 TNS3 TOB1 TOMM20 TOPORS TOX TOX3 TP53INP1 TP53INP2 TP73 TPTEP2-CSNK1E TRABD2B TRIM37 TRIM66 TRIO TRIQK TRMT6 TRPM6 TSNAX TSPAN4 TSPAN9 TTBK2 TTC39A TTYH3 TUSC1 TUT4 TXNL1 UBASH3B UBE2B UBE2H UBE2K UBE2Q2 UBE2R2 UBXN10 UGT2B17 ULBP2 ULK4 UNC13A UNC13C UNC5D UNKL USP13 USP24 USP43 USP5 USP6NL VAMP3 VAT1 VAT1L VAV2 VCL VEZT VGLL3 VLDLR VPS26A VPS26B WASF2 WASL WDR44 WDR47 WDR76 WDR82 WDR87 WFDC8 WHR1 WIPF1 WIPI2 WNT5A WWC2 XKR4 XPR1 YAF2 YES1 YIPF4 YPEL1 YWHAG ZBTB20 ZBTB24 ZBTB37 ZBTB41 ZBTB44 ZBTB7A ZC3H12C ZC3H15 ZC3H6 ZCCHC14 ZCCHC3 ZDHHC5 ZEB2 ZFAND4 ZFAND5 ZFC3H1 ZFP14 ZFP28 ZFP30 ZFP36 ZFP36L1 ZHX1 ZHX2 ZMAT4 ZNF200 ZNF208 ZNF24 ZNF280B ZNF326 ZNF367 ZNF391 ZNF451 ZNF532 ZNF587B ZNF607 ZNF664 ZNF697 ZNF704 ZNF705A ZNF706 ZNF805 ZNF831 ZNHIT6 ZNRF1 ZPBP ZXDA

Column: pnas.2403581121.sd02.xlsx-4_miRNA_Targets-Unnamed_90
Genes (378): AAMDC ACSL3 ADAMTS18 ADAMTS9 ADAT2 ADD3 ADGRF3 ADM5 AEBP2 AGFG1 ANKMY1 ANKRD13C ANKRD50 AP3S2 APOOL AQP3 ARC ARF6 ARL15 ARPIN-AP3S2 ASTN1 ASXL2 ATL2 ATM ATP8A1 ATXN1 ATXN1L ATXN2L ATXN7 BABAM1 BBX BCKDK BEND3 BEX1 BHLHE22 BIVM BNIP2 BRWD3 BTF3L4 BTG3 C12orf76 C1orf21 CA12 CA13 CA8 CACNB4 CACYBP CAD CADM2 CAMKK2 CBLN2 CBX5 CCDC88A CCN2 CCND1 CCND2 CCR2 CD302 CDK19 CEMIP2 CEP85L CGGBP1 CHRM2 CIMIP2B CLASP2 CLCC1 COIL COL9A2 COQ10B CREBL2 CRIM1 CTDSPL CTPS2 CTSF CYP4F11 CYP4X1 DAAM2 DCAF7 DCP1B DCTN5 DCUN1D4 DCUN1D5 DENND3 DICER1 DIP2C DIRAS2 DISP3 DNAI1 DOCK4 DPPA3 DSC1 DUSP16 ENC1 EPB41L1 EPHA5 EPHA7 ERI1 ESCO2 ESR1 ETV6 EXPH5 EYA4 F3 FAM3C FAM78B FAM9B FANCI FBP1 FBXL3 FCHSD2 FCMR FER FGF1 FKTN FNBP1 FNDC3A FOXH1 FRS2 FRYL GAB1 GCLC GGCX GIGYF1 GIT2 GLIPR1L2 GLRB GMPR GNL1 GNPDA2 GOLGA1 GOSR2 GPR158 GTF2A1 GUF1 HCFC2 HDHD2 HEATR5A HIF1A HMBOX1 HMGCS1 HPSE HSF2 HSF5 IDH3G IFNA1 IFNA2 IGF1 IL10RB IL17B INO80D INPP5F INSYN2A IPMK IQCK IQSEC3 IRF2 ITGA2 JMY KCMF1 KCNA1 KCNH7 KCNJ2 KCNMA1 KCNS2 KCNV1 KCTD16 KDM2A KDM4C KDM5B KDM7A KLF6 KLHL20 KLHL42 KMT5B KPNA6 LACTB2 LAT LIF LPP LRRFIP1 LSM14B LSMEM1 LY75-CD302 MACC1 MACIR MAP3K1 MAP7D1 MAPDA MAPK4 MAPK8 MASP1 MBNL1 MBOAT2 MCRIP2 MEF2C MKI67 MRPL35 MYLK MYO1H NAA50 NAAA NACC1 NACC2 NCOA1 NEDD4 NEDD9 NEUROD1 NFAT5 NR1H2 NR1I2 NR3C1 NUFIP2 NUP88 OCRL OGG1 OLFML2B PARD6B PASK PATJ PCMTD2 PCTP PDE4D PDE5A PDK3 PDZD2 PHC3 PHF19 PHF2 PHF20L1 PIAS3 PIK3C2A PLAG1 PLLP PNISR PNLIPRP3 POT1 POU2F1 PRDM6 PRKACB PRR23E PRSS12 PSD3 PTCHD1 PTGFRN PTP4A3 PTPRT PTPRZ1 PYGO1 QKI RAB5A RAB5C RAB9A RABGAP1 RABGAP1L RAD51AP1 RAD51B RASA2 RBBP8 RCOR1 RDH10 RIC3 RLIM RNASE9 RNF145 RNF4 RNLS ROBO2 RORA RPS6KA5 RUNX1 SAMD12 SAR1A SEC22C SEC61A1 SELENOS SFTPB SGCZ SH3BP2 SH3BP4 SHOX2 SIK3 SIM2 SIX3 SLC12A6 SLC22A8 SLC30A7 SLC39A3 SLC40A1 SLC41A1 SLC44A1 SLC6A6 SMAD2 SMAP2 SMCO1 SMG1 SMKR1 SOCS5 SORBS2 SOX12 SOX6 SPOUT1 ST7 ST8SIA4 STAM2 STK4 STRN SUCO SULT1C2 SUPT7L SYNM TAOK1 TBC1D9B TBPL1 TCEA2 TENM4 TEX2 TEX30 TGFBR3 THBD THBS1 THRB TIMCC TLL2 TLN2 TMEM170B TMEM248 TMX4 TNFAIP3 TNRC6B TOR1B TRAF5 TRAPPC8 TRIB2 TRIM2 TRIOBP TRPC4 TSHZ3 TTC8 TWF1 UBASH3B UBE2G1 UBE2Z UBQLNL UBTD2 UEVLD UHMK1 UMAD1 USP24 VAT1L VMA21 VPS13A VPS13D WAC WWTR1 XPNPEP1 XYLT1 XYLT2 YBX3 YPEL5 YWHAB ZBTB20 ZBTB4 ZBTB44 ZBTB47 ZC3H12C ZC3H6 ZCCHC24 ZCCHC3 ZFP36L1 ZFP62 ZNF365 ZNF367 ZNF491 ZNF597 ZNF704 ZNF91 ZNF92 ZNF99

Column: pnas.2403581121.sd02.xlsx-4_miRNA_Targets-Unnamed_101
Genes (920): AADACL3 ABCG4 ABHD13 ACOX1 ACTC1 ADAM10 ADAM19 ADAM23 ADAMTSL1 ADAMTSL3 ADCY3 ADGRA2 ADGRB3 ADM ADO ADRB1 AFAP1 AFF1 AFF3 AFF4 AGGF1 AGO3 AGPS AHCYL1 AIDA AIFM1 ALKAL2 ANGPTL2 ANKIB1 ANKRD12 ANKRD13C ANKRD28 ANKRD44 ANO8 ANP32E APBB2 APH1B APOBEC3F APOL6 APPL1 AQP8 ARF1 ARFGEF1 ARFGEF2 ARHGAP24 ARHGAP29 ARHGEF17 ARID1B ARK2N ARMC1 ARPC2 ARRDC3 ARRDC4 ASB5 ASB7 ASPH ASPN ATG14 ATL3 ATOSA ATP2A2 ATP2B4 ATP6V1B2 ATP7A ATP8B1 ATRX ATXN1 ATXN1L ATXN3 ATXN7 AURKA AXDND1 AXL AZIN1 B3GALT2 BAHCC1 BAZ2B BCAT1 BCAT2 BCL11A BCL11B BCL2L11 BCL9 BLTP1 BMPR2 BRMS1L BSDC1 BSN BTG1 BTG2 BTLA C11orf24 C19orf12 C21orf91 C2CD4C C2orf69 C5orf24 C5orf63 C6orf62 C7orf25 C8orf44-SGK3 CABLES2 CABS1 CACNA1I CADM2 CALN1 CAMK2A CASD1 CAVIN2 CBFA2T3 CBLN4 CCDC186 CCDC89 CCNC CCNE2 CCNJL CCR9 CCSER2 CCT6A CD2AP CD69 CDC42 CDC42BPA CDCA7L CDH10 CDK16 CDKL4 CDKL5 CDKN1C CELF2 CEP350 CEP41 CES5A CFAP263 CHCHD10 CHD9 CHIA CHKA CHM CHMP7 CHRM5 CHST1 CHST7 CHSY3 CIC CLCN5 CLDN11 CLEC16A CLEC3A CLTA CNEP1R1 CNIH1 CNOT4 CNTN4 COG3 COL11A1 COL12A1 COL19A1 COL1A2 COL27A1 COL5A1 COX20 CPEB2 CPEB3 CPEB4 CPNE8 CREB3L2 CSMD1 CSMD3 CTTNBP2 CUL3 CUX1 CXADR CXCL5 CXXC4 CXXC5 DAAM1 DAB2IP DACT1 DBT DCAF6 DCLK2 DCP1A DCX DDIT4 DDX3X DDX3Y DENND1B DENND4B DESI1 DEUP1 DKK3 DMXL1 DNAAF9 DNAJB12 DNAJB9 DNAJC27 DNAJC30 DOCK5 DOCK9 DOK5 DPF3 DPP10 DPY19L4 DPY30 DSC2 DSCAML1 DSTYK DTX2 DUS2 DUSP1 DUSP10 DUSP5 DUSP6 DYNLT3 DYRK2 E2F3 EDAR EDEM1 EDEM3 EFNB3 EFR3A EFR3B EGR2 EID2B EIF4G2 EIF5 EIF5B ELK4 ELOA ELOVL4 ELOVL6 EOMES EPC2 EPG5 EPS8 ERBIN ERC2 ERGIC2 ESRP1 EVI5 EXOC5 EZH2 FAAH2 FAM110B FAM110C FAM117B FAM133B FAM135A FAM13B FAM20C FAM24A FAM47E-STBD1 FAM81A FAR1 FARP1 FASLG FBN1 FBXO28 FBXO33 FBXW7 FCHO2 FECH FGF2 FHIP1B FHIP2A FHL2 FKBP1A FMN2 FMR1 FNBP4 FNDC3B FNIP1 FNIP2 FOSL2 FOXG1 FOXN2 FOXN3 FOXP1 FRMPD3 FRY FRYL FUNDC1 FXR1 FZD10 G3BP2 GAA GALNT7 GAP43 GAS2L3 GATA2 GATA6 GATAD2B GDF11 GEMIN2 GFPT2 GID4 GIGYF2 GIT2 GLCE GLRA1 GLYR1 GNAQ GNPDA2 GOLGA1 GOLGA3 GOLGA4 GOLGA7 GOLGA8A GOLGA8B GOLGA8J GOLGA8M GOLGA8O GOLGA8R GPBP1L1 GPC6 GPM6A GPR137C GPR158 GPR180 GRAMD1B GRAMD2B GRHL1 GRIA1 GRIA3 GRID2 GRIP2 GRM7 GTF2A1 HAND1 HAND2 HAPSTR1 HAS2 HAS3 HBS1L HCN2 HDAC2 HDAC9 HECW1 HERC2 HERPUD2 HES2 HIPK1 HIPK3 HIVEP1 HMBOX1 HNF1B HNMT HNRNPU HOXD10 HP1BP3 HPS6 HS3ST5 HYCC2 IBSP IBTK IDH1 IFIT2 IGF2BP3 IKZF1 IKZF2 IL36B IL6ST IMPA2 INAFM1 INSIG1 IPO5 IQGAP2 IRS2 ITGA5 ITGA6 ITGA8 ITGAV ITM2B ITPR1 ITPRID2 JARID2 JMY JOSD1 JPH2 JRKL KAT2B KBTBD8 KCNA1 KCNC4 KCND2 KCNK10 KCNK3 KCNN3 KCTD2 KIAA0825 KIF3B KIF5B KIF5C KIFBP KLF12 KLF2 KLF4 KLF5 KLF6 KLF8 KLHDC10 KLHL11 KLHL14 KLHL15 KLHL21 KLHL29 KLRF1 KMT2E KMT5B LATS1 LATS2 LDLRAD4 LHFPL2 LIMCH1 LIN54 LMBR1L LMO2 LONRF3 LPIN1 LPP LRATD1 LRCH1 LRP1B LRRC1 LRRC20 LRRC38 LRRC4 LRRC8D LSAMP LUZP1 LYST MACIR MAFK MAGEC2 MAN1A1 MAN2A1 MAP1B MAP2K4 MAP3K20 MAP7D3 MAPK8 MARCHF4 MARCHF6 MARCHF8 MARK1 MAST4 MBNL3 MBOAT2 MCL1 MCOLN2 ME1 MED19 MEF2D MFF MFHAS1 MFN1 MGLL MGST1 MIA3 MICU1 MIER1 MINAR1 MMD MMP10 MMP16 MOAP1 MOB3A MORC3 MOSMO MPP1 MPP7 MRTFB MS4A2 MSR1 MTDH MTF1 MTFMT MTMR9 MYCBP2 MYH9 MYLIP MYO18A MYO1B MYO5A N4BP2 NAGA NCAPH2 NCKAP5 NCOA3 NECAP1 NEDD4L NEFH NEFL NEFM NEO1 NETO1 NF2 NFATC2IP NFIA NFIB NFIC NFIX NFYB NFYC NHERF2 NHLH2 NIPAL1 NIPBL NKX2-3 NKX2-4 NLK NOL4L NOTCH1 NOVA1 NOX4 NPAS3 NPC1 NPNT NR4A3 NRF1 NRG1 NRG4 NRK NSF NSG1 NSMAF NSMF NUFIP2 NUP43 ODAPH OPRM1 OSBPL5 OTUD3 OTUD4 OTUD6B OXSR1 P2RY13 P3H3 P3R3URF-PIK3R3 PAIP1 PALLD PALM2AKAP2 PANK1 PANK3 PAPOLA PAPOLB PAPSS2 PAX3 PAX9 PAXBP1 PAXIP1 PBLD PCDH11X PCDH11Y PCDH7 PCDH9 PCGF3 PCK1 PCMTD1 PCOLCE2 PCTP PCYT1B PDE10A PDE1A PDS5B PDXDC1 PDZD2 PDZD8 PEAK1 PER2 PEX5L PFN2 PGAM1 PGBD2 PHF3 PHLDA1 PHLPP2 PHTF2 PIAS1 PIAS4 PIK3AP1 PIK3CA PIK3CB PIK3R1 PIK3R3 PIKFYVE PIP4K2C PIP5K1C PITPNA PITPNC1 PITPNM2 PKDCC PLCL2 PLD1 PLEKHA1 PLEKHB2 PLEKHG3 PLEKHM1 PLGLB1 PLGLB2 PLXDC2 PNISR POLK PPARGC1B PPCS PPP1R12A PPP1R12C PPP1R1C PPP1R37 PRAMEF1 PRDM13 PRKAR2B PRKCE PRRC2B PRSS12 PSMD14 PTAFR PTAR1 PTEN PTF1A PTGER4 PTGES2 PTGFR PTPN14 PTPRD PTPRJ PTPRK PTPRO PUS7 QKI QSER1 RAB14 RAB23 RAB3C RAB8B RABGAP1L RAD21 RANBP9 RAP1A RAP1B RAP2C RASSF3 RBFOX2 RBL2 RBM27 RBM47 RBPJ RBPMS2 REST REV3L REXO1 RFX1 RFX7 RGL1 RGS17 RGS3 RGS7BP RHPN2 RIC1 RIF1 RIMBP2 RIMS2 RNF11 RNF141 RNF157 RNF180 RNF38 RNF4 RNF44 ROBO1 ROBO2 RORA RPL15 RPL22L1 RPL9 RPS6KA4 RPS6KB1 RRBP1 RRN3 RSBN1 RSRC1 RUNX1T1 S1PR1 SATB2 SBNO1 SCAF11 SCAI SCN3A SCN8A SCRG1 SCUBE3 SEC24A SEC31B SEL1L3 SELENOT SEMA3A SEMA6D SENP6 SERINC5 SERTAD2 SERTAD3 SESN3 SESTD1 SETD5 SETD7 SFMBT2 SFXN1 SGK1 SGK3 SGPP1 SH3D19 SH3PXD2A SHOX SIK1 SIM2 SIRT6 SKI SLC10A7 SLC11A2 SLC12A2 SLC12A5 SLC17A6 SLC24A3 SLC25A16 SLC25A32 SLC25A36 SLC30A7 SLC32A1 SLC37A3 SLC38A11 SLC38A2 SLC39A12 SLC39A6 SLC39A8 SLC45A4 SLC4A10 SLC4A7 SLC4A8 SLC52A1 SLC5A12 SLC5A7 SLC6A1 SLC7A11 SLC7A6 SLC9A1 SLC9A2 SLC9A7 SLITRK5 SLX4 SMAD6 SMAD7 SMU1 SMURF1 SNAI1 SNAI2 SNAP47 SNAP91 SNAPC1 SNN SNX13 SNX2 SOCS5 SOCS6 SOSTDC1 SOX11 SOX4 SPHK2 SPMIP1 SPOCK2 SPRR2B SPRR2E SPRYD4 SPTBN4 SRPK2 SRPRA SRSF3 SSBP2 ST6GAL2 STARD13 STEAP2 STEAP4 STK39 STRN STRN3 STX17 STYX SYN2 SYNDIG1 SYNJ1 SYNPO2 SYT1 SZRD1 TACC2 TAF1 TAFA1 TAGAP TBC1D12 TBC1D19 TBC1D8 TBC1D8B TBL1XR1 TBX3 TCF21 TCFL5 TEAD1 TECPR2 TEF TENT4A TENT4B TESK1 TET2 TEX2 TFAP2E TFDP2 TGIF1 TLR4 TMCC1 TMEM119 TMEM184B TMEM229A TMEM255A TMEM267 TMEM50B TMEM87A TMEM87B TMF1 TMSB4Y TNPO1 TNRC6B TOB1 TOB2 TPBGL TPCN1 TPPP TRAF3 TRAK2 TRHDE TRIM33 TRIM36 TRIM6 TRIO TRIP12 TRIP13 TSC1 TSSK6 TSTD2 TTC14 TTC17 TTC28 TTC9 TULP4 TWF1 TWIST1 TYW2 UBASH3B UBE2W UBE2Z UBXN4 UCHL5 UGP2 ULK1 USF2 USP28 USP36 USP44 USP45 USP9Y UVRAG VASH2 VDAC2 VEZF1 VPS4B VPS54 VSIG10 VWA5B2 WASL WDFY3 WDR20 WDR81 WWC1 WWP2 XPNPEP3 XRN1 XYLT2 YIPF4 ZBTB18 ZBTB20 ZBTB46 ZC2HC1A ZDHHC21 ZDHHC3 ZDHHC5 ZEB2 ZFAND1 ZFC3H1 ZFHX3 ZFHX4 ZFYVE21 ZNF140 ZNF17 ZNF224 ZNF230 ZNF24 ZNF280D ZNF287 ZNF385B ZNF385D ZNF469 ZNF512B ZNF521 ZNF532 ZNF595 ZNF597 ZNF711 ZNF716 ZNF721 ZNF776 ZNF804A ZNF827

Column: pnas.2403581121.sd02.xlsx-4_miRNA_Targets-Unnamed_112
Genes (921): AADACL3 ABCG4 ABHD13 ACOX1 ACTC1 ADAM10 ADAM19 ADAM23 ADAMTSL1 ADAMTSL3 ADCY3 ADGRA2 ADGRB3 ADM ADO ADRB1 AFAP1 AFF1 AFF3 AFF4 AGGF1 AGO3 AGPS AHCYL1 AIDA AIFM1 ALKAL2 ANGPTL2 ANKIB1 ANKRD12 ANKRD13C ANKRD28 ANKRD44 ANO8 ANP32E APBB2 APH1B APOBEC3F APOL6 APPL1 AQP8 ARF1 ARFGEF1 ARFGEF2 ARHGAP24 ARHGAP29 ARHGEF17 ARID1B ARK2N ARMC1 ARPC2 ARRDC3 ARRDC4 ASB5 ASB7 ASPH ASPN ATG14 ATL3 ATOSA ATP2A2 ATP2B4 ATP6V1B2 ATP7A ATP8B1 ATRX ATXN1 ATXN1L ATXN3 ATXN7 AURKA AXDND1 AXL AZIN1 B3GALT2 BAHCC1 BAZ2B BCAT1 BCAT2 BCL11A BCL11B BCL2L11 BCL9 BLTP1 BMPR2 BRMS1L BSDC1 BSN BTG1 BTG2 BTLA C11orf24 C19orf12 C21orf91 C2CD4C C2orf69 C5orf24 C5orf63 C6orf62 C7orf25 C8orf44-SGK3 CABLES2 CABS1 CACNA1I CADM2 CALN1 CAMK2A CASD1 CAVIN2 CBFA2T3 CBLN4 CCDC186 CCDC89 CCNC CCNE2 CCNJL CCR9 CCSER2 CCT6A CD2AP CD69 CDC42 CDC42BPA CDCA7L CDH10 CDK16 CDKL4 CDKL5 CDKN1C CELF2 CEP350 CEP41 CES5A CFAP263 CHCHD10 CHD9 CHIA CHKA CHM CHMP7 CHRM5 CHST1 CHST7 CHSY3 CIC CLCN5 CLDN11 CLEC16A CLEC3A CLTA CNEP1R1 CNIH1 CNOT4 CNTN4 COG3 COL11A1 COL12A1 COL19A1 COL1A2 COL27A1 COL5A1 COX20 CPEB2 CPEB3 CPEB4 CPNE8 CREB3L2 CSMD1 CSMD3 CTTNBP2 CUL3 CUX1 CXADR CXCL5 CXXC4 CXXC5 DAAM1 DAB2IP DACT1 DBT DCAF6 DCLK2 DCP1A DCX DDIT4 DDX3X DDX3Y DENND1B DENND4B DESI1 DKK3 DMXL1 DNAAF9 DNAJB12 DNAJB9 DNAJC27 DNAJC30 DOCK5 DOCK9 DOK5 DPF3 DPP10 DPY19L4 DPY30 DSC2 DSCAML1 DSTYK DTX2 DUS2 DUSP1 DUSP10 DUSP5 DUSP6 DYNLT3 DYRK2 E2F3 EDAR EDEM1 EDEM3 EFNB3 EFR3A EFR3B EGR2 EID2B EIF4G2 EIF5 EIF5B ELK4 ELOA ELOVL4 ELOVL6 EN2 EOMES EPC2 EPG5 EPS8 ERBIN ERC2 ERGIC2 ESRP1 EVI5 EXOC5 EZH2 FAAH2 FAM110B FAM110C FAM117B FAM133B FAM135A FAM13B FAM20C FAM24A FAM47E-STBD1 FAM81A FAR1 FARP1 FASLG FBN1 FBXO28 FBXO33 FBXW7 FCHO2 FECH FGF2 FHIP1B FHIP2A FHL2 FKBP1A FMN2 FMR1 FNBP4 FNDC3B FNIP1 FNIP2 FOSL2 FOXG1 FOXN2 FOXN3 FOXP1 FRMPD3 FRY FRYL FUNDC1 FXR1 FZD10 G3BP2 GAA GALNT7 GAP43 GAS2L3 GATA2 GATA6 GATAD2B GDF11 GEMIN2 GFPT2 GID4 GIGYF2 GIT2 GLCE GLRA1 GLYR1 GNAQ GNPDA2 GOLGA1 GOLGA3 GOLGA4 GOLGA7 GOLGA8A GOLGA8B GOLGA8J GOLGA8M GOLGA8O GOLGA8R GPBP1L1 GPC6 GPM6A GPR137C GPR158 GPR180 GRAMD1B GRAMD2B GRHL1 GRIA1 GRIA3 GRID2 GRIP2 GRM7 GTF2A1 HAND1 HAND2 HAPSTR1 HAS2 HAS3 HBS1L HCN2 HDAC2 HDAC9 HECW1 HERC2 HERPUD2 HES2 HIPK1 HIPK3 HIVEP1 HMBOX1 HNF1B HNMT HNRNPU HOXD10 HP1BP3 HPS6 HS3ST5 HYCC2 IBSP IBTK IDH1 IFIT2 IGF2BP3 IKZF1 IKZF2 IL36B IL6ST IMPA2 INAFM1 INSIG1 IPO5 IQGAP2 IRS2 ITGA5 ITGA6 ITGA8 ITGAV ITM2B ITPR1 ITPRID2 JARID2 JMY JOSD1 JPH2 JRKL KAT2B KBTBD8 KCNA1 KCNC4 KCND2 KCNK10 KCNK3 KCNN3 KCTD2 KIAA0825 KIF3B KIF5B KIF5C KIFBP KLF12 KLF2 KLF4 KLF5 KLF6 KLF8 KLHDC10 KLHL11 KLHL14 KLHL15 KLHL21 KLHL29 KLRF1 KMT2E KMT5B LATS1 LATS2 LDLRAD4 LHFPL2 LIMCH1 LIN54 LMBR1L LMO2 LONRF3 LPIN1 LPP LRATD1 LRCH1 LRP1B LRRC1 LRRC20 LRRC38 LRRC4 LRRC8D LSAMP LUZP1 LYST MACIR MAFK MAGEC2 MAN1A1 MAN2A1 MAP1B MAP2K4 MAP3K20 MAP7D3 MAPK8 MARCHF4 MARCHF6 MARCHF8 MARK1 MAST4 MBNL3 MBOAT2 MCL1 MCOLN2 ME1 MED19 MEF2D MFF MFHAS1 MFN1 MGLL MGST1 MIA3 MICU1 MIER1 MINAR1 MMD MMP10 MMP16 MOAP1 MOB3A MORC3 MOSMO MPP1 MPP7 MRTFB MS4A2 MSR1 MTDH MTF1 MTFMT MTMR9 MYCBP2 MYH9 MYLIP MYO18A MYO1B MYO5A N4BP2 NAGA NCAPH2 NCKAP5 NECAP1 NEDD4L NEFH NEFL NEFM NEO1 NETO1 NF2 NFATC2IP NFIA NFIB NFIC NFIX NFYB NFYC NHERF2 NHLH2 NIPAL1 NIPBL NKX2-3 NKX2-4 NLK NOL4L NOTCH1 NOVA1 NOX4 NPAS3 NPC1 NPNT NR4A3 NRF1 NRG1 NRG4 NRK NSF NSG1 NSMAF NSMF NUFIP2 NUP43 ODAPH OPRM1 OSBPL5 OTUD3 OTUD4 OTUD6B OXSR1 P2RY13 P3H3 P3R3URF-PIK3R3 PAIP1 PALLD PALM2AKAP2 PANK1 PANK3 PAPOLA PAPOLB PAPSS2 PAX3 PAX9 PAXBP1 PAXIP1 PBLD PCDH11X PCDH11Y PCDH7 PCDH9 PCGF3 PCK1 PCMTD1 PCOLCE2 PCTP PCYT1B PDE10A PDE1A PDS5B PDXDC1 PDZD2 PDZD8 PEAK1 PER2 PEX5L PFN2 PGAM1 PGBD2 PHF3 PHLDA1 PHLPP2 PHTF2 PIAS1 PIAS4 PIK3AP1 PIK3CA PIK3CB PIK3R1 PIK3R3 PIKFYVE PIP4K2C PIP5K1C PITPNA PITPNC1 PITPNM2 PKDCC PLCL2 PLD1 PLEKHA1 PLEKHB2 PLEKHG3 PLEKHM1 PLGLB1 PLGLB2 PLXDC2 PNISR POLK PPARGC1B PPCS PPP1R12A PPP1R12C PPP1R1C PPP1R37 PRAMEF1 PRDM13 PRKAR2B PRKCE PRRC2B PRSS12 PSMD14 PTAFR PTAR1 PTEN PTF1A PTGER4 PTGES2 PTGFR PTPN14 PTPRD PTPRJ PTPRK PTPRO PUS7 QKI QSER1 RAB14 RAB23 RAB3C RAB8B RABGAP1L RAD21 RANBP9 RAP1A RAP1B RAP2C RASSF3 RBFOX2 RBL2 RBM27 RBM47 RBPJ RBPMS2 REST REV3L REXO1 RFX1 RFX7 RGL1 RGS17 RGS3 RGS7BP RHPN2 RIC1 RIF1 RIMBP2 RIMS2 RNF11 RNF141 RNF157 RNF180 RNF38 RNF4 RNF44 ROBO1 ROBO2 RORA RPL15 RPL22L1 RPL9 RPS6KA4 RPS6KB1 RRBP1 RRN3 RSBN1 RSRC1 RUNX1T1 S1PR1 SATB2 SBNO1 SCAF11 SCAI SCN3A SCN8A SCRG1 SCUBE3 SEC24A SEC31B SEL1L3 SELENOT SEMA3A SEMA6D SENP6 SERINC5 SERTAD2 SERTAD3 SESN3 SESTD1 SETD5 SETD7 SFMBT2 SFXN1 SGK1 SGK3 SGPP1 SH3D19 SH3PXD2A SHOX SIK1 SIM2 SIRT6 SKI SLC10A7 SLC11A2 SLC12A2 SLC12A5 SLC17A6 SLC24A3 SLC25A16 SLC25A31 SLC25A32 SLC25A36 SLC30A7 SLC32A1 SLC37A3 SLC38A11 SLC38A2 SLC39A12 SLC39A6 SLC39A8 SLC45A4 SLC4A10 SLC4A7 SLC4A8 SLC52A1 SLC5A12 SLC5A7 SLC6A1 SLC7A11 SLC7A6 SLC9A1 SLC9A2 SLC9A7 SLITRK5 SLX4 SMAD6 SMAD7 SMU1 SMURF1 SNAI1 SNAI2 SNAP47 SNAP91 SNAPC1 SNN SNX13 SNX2 SOCS5 SOCS6 SOSTDC1 SOX11 SOX4 SPHK2 SPMIP1 SPOCK2 SPRR2B SPRR2E SPRYD4 SPTBN4 SRPK2 SRPRA SRSF3 SSBP2 ST6GAL2 STARD13 STEAP2 STEAP4 STK39 STRN STRN3 STX17 STYX SYN2 SYNJ1 SYNPO2 SYT1 SZRD1 TACC2 TAF1 TAFA1 TAGAP TBC1D12 TBC1D19 TBC1D8 TBC1D8B TBL1XR1 TBX3 TCF21 TCFL5 TEAD1 TECPR2 TEF TENT4A TENT4B TESK1 TET2 TEX2 TFAP2E TFDP2 TGIF1 TLR4 TMCC1 TMEM119 TMEM184B TMEM229A TMEM255A TMEM267 TMEM50B TMEM87A TMEM87B TMF1 TMSB4Y TNPO1 TNRC6B TOB1 TOB2 TPBGL TPCN1 TPPP TRAF3 TRAK2 TRHDE TRIM33 TRIM36 TRIM6 TRIO TRIP12 TRIP13 TSC1 TSSK6 TSTD2 TTC17 TTC28 TTC9 TULP4 TWF1 TWIST1 TYW2 UBASH3B UBE2W UBE2Z UBXN4 UCHL5 UGP2 ULK1 USF2 USP28 USP36 USP44 USP45 USP9Y UVRAG VASH2 VDAC2 VEZF1 VPS4B VPS54 VSIG10 VWA5B2 WASL WDFY3 WDR20 WDR81 WWC1 WWP2 XPNPEP3 XRN1 XYLT2 YIPF4 ZBTB18 ZBTB20 ZBTB46 ZC2HC1A ZCCHC2 ZDHHC21 ZDHHC3 ZDHHC5 ZEB2 ZFAND1 ZFC3H1 ZFHX3 ZFHX4 ZFPM2 ZFYVE21 ZNF140 ZNF17 ZNF224 ZNF230 ZNF24 ZNF280D ZNF287 ZNF333 ZNF385B ZNF385D ZNF469 ZNF512B ZNF521 ZNF532 ZNF595 ZNF597 ZNF711 ZNF716 ZNF721 ZNF776 ZNF804A ZNF827
